Paper: PMC6609810
Gene lists read by software from the paper's tables and supplementary files (Rummagene). Names were converted to human gene symbols, whatever the organism studied; row order is not kept.

Column: CAS-110-2247-s008.xlsx-181211_U87_LN229_GSC23_GSY03_Ta-Unnamed_12
Caption: and ion proton analysis data are shown in the supporting information (Tables S1 and **S2**)  Click here for additional data file
Genes (20): ARID1A, ATRX, BCOR, BCORL1, CHD7, KMT2C, KMT2D, LRP1B, NF1, NOTCH1, PCLO, PIK3C2G, PTEN, PTPN11, PTPRB, RB1, TCF4, TCHH, TNXB, TP53
